Source: Rummagene, which extracts columns of genes from supplementary tables. Genes are given as human symbols even where the study used another organism, and not in the table's order.

Genes (12): CCR2, CCR4, CCR5, CD14, CD274, CD33, CD4, CD86, CD8A, CXCR3, PTPRC, THBD
Column: KONI_A_1854519_SM1377.docx-0-Antigen
Caption: Supplemental Material  Click here for additional data file

Paper: PMC7733984
